Paper: PMC12198287
Gene lists read by software from the paper's tables and supplementary files (Rummagene). Names were converted to human gene symbols, whatever the organism studied; row order is not kept.

Column: 10126_2025_10479_MOESM3_ESM.xlsx-2g_Liver-Unnamed_1
Genes (385): A2M ABCB10 ABCC11 ABHD12 ABHD15 ABI1 ABLIM1 ACAD10 ACTB ADAM9 ADISSP ADO ADPRH AEN AFMID AGAP2 AGPAT5 AIPL1 AKR1A1 ALDH3B2 AMD1 ANGPTL4 ANKRD50 ANP32B APLNR APOA4 APOD AQP12B ARHGAP11A-SCG5 ARHGAP40 ARHGAP5 ARHGEF37 ARID5B ARRDC3 ARSD ASAP1 ASH1L ATP6V0D1 B4GALT1 BACH2 BIVM BTG1 C10orf67 C19orf53 C1QB CAMSAP1 CANX CARM1 CARTPT CCKAR CCNG1 CCSER2 CD22 CD81 CDH2 CEBPA CEL CELA1 CELA2A CELA2B CELA3A CIAO3 CISD2 CLDND1 CLTC CNTFR CNTN3 CNTNAP5 COL10A1 COL28A1 COX6A1 COXFA4L2 CPA1 CPA3 CPA4 CRIP3 CRYBG3 CTRB2 CTRL CTSC CYP2S1 CYP4V2 CYP8B1 DDX17 DDX3Y DEGS1 DEPTOR DHDH DNAAF19 DNAJC1 DNASE2 DRAM2 DUSP7 DYNC1I2 DYNC2I2 EDF1 EDNRA EIF1 EIF4G2 EIF5AL1 ELAPOR1 EMILIN3 EML6 ENDOD1 ENDOU ENPP5 ENPP6 EPB41L1 ERP27 ERRFI1 ETF1 FABP2 FADS2 FAM222A FARSA FAXDC2 FBN1 FBXO30 FDX2 FGD4 FLVCR2 FOLH1 FOXO1 FRAT2 FSTL1 FYB1 GAK GAMT GATB GBP1 GDNF GET4 GIMAP4 GIMAP7 GLUL GMPS GNAS GOLGB1 GPANK1 GPC4 GSK3B GSTK1 GTF2F1 GTF2F2 GUCA1A HBE1 HEG1 HERC3 HGF HGH1 HIF1A HIKESHI HIPK3 HKDC1 HMGCL HMGN3 HNF4A HNRNPUL1 HOPX HSD17B3 HSPA1A HSPB1 IFI27L2 IFRD2 IFT20 IHO1 INO80 IP6K2 ITGA3 ITIH6 ITPK1 ITPRID2 JAM2 JMJD8 KLF11 KLF2 KLF9 KMT5B KNOP1 LCK LGALS3BP LHFPL1 LOC107987042 LONRF2 LRRC8D LTBP2 MAFB MAN2B1 MAP1A MAPKAPK2 MED28 MELTF MFAP4 MFHAS1 MFSD2A MGAT4B MIEF1 MKNK2 MLN MOB2 MPV17 MRPS28 MSRA MTARC1 MTHFD2 MUL1 MYC MYH7B NBR1 NCR3LG1 NIN NIP7 NIPAL3 NLRP7 NPDC1 NR0B2 NR1D1 NRAP NRP2 NT5E NUDCD3 NUFIP2 NUP107 NUS1 P4HTM PAPSS1 PCSK6 PDE4B PDIA2 PDLIM3 PGAP3 PGBD4 PGLYRP2 PHACTR4 PICALM PIK3IP1 PIK3R3 PIK3R4 PIM3 PIR PITPNB PLA1A PLA2G1B PLCL2 PLIN2 PLPP1 POFUT4 PPIL1 PPP1R15B PPP2CB PPP2R5C PPP6R3 PRF1 PRR15L PRSS1 PRSS2 PRSS3 PSMB6 PTGES2 PTP4A2 PTPRB PTPRF PTPRN PURA PWP1 PYCR1 RAD54L2 RADIL RALB RAPGEF4 RBM4B RBPJL RERG RFESD RFLNA RFX1 RGS3 RHOU RIC8A RIMS1 RIN2 RNF126 RNF41 ROBO1 RPAP3 RPL18A RPS19BP1 RUNDC3B SACK1F SACK1H SAMD9 SAMTOR SATL1 SCGN SCN4B SEC24A SEC62 SEPTIN7 SESN1 SEZ6L2 SHOC2 SIPA1L2 SLC17A8 SLC18A1 SLC25A19 SLC25A22 SLC25A34 SLC25A41 SLC26A1 SLC2A8 SLC30A2 SLC35E3 SLC3A2 SLC4A10 SLC6A13 SLC6A14 SLC6A15 SLC6A17 SLC7A3 SNX24 SNX27 SOCS2 SORCS3 SPG21 SPHK1 SPINK7 SREK1 SSPN SSRP1 ST3GAL1 STAB2 STK40 STX12 STX5 STXBP6 SULF1 SYCN TAC1 TCHH TDO2 TENT5B TGM2 THEM6 TK1 TLCD3A TLCD4-RWDD3 TMCC1 TMED6 TMEM106A TMEM125 TMEM150A TMEM222 TMEM63B TMEM79 TMPRSS2 TMPRSS9 TNNI1 TOR4A TRIM16 TRIM25 TRIM5 TRPM1 TRPV4 TSC2 TSPAN8 TTC38 UBA6 UBB UBXN8 ULK1 UNC93B1 USP20 VASP VPS13C WFIKKN1 XPOT XPR1 YKT6 ZC3H15 ZFP36L1 ZNF146 ZNF292 ZNF536 ZNF728 ZNF79

Column: 10126_2025_10479_MOESM3_ESM.xlsx-2g_Muscle-Unnamed_1
Genes (138): ACE ACLY ACTN2 AMPD1 AMPD3 ANGPT2 ANK2 APOC4 AQP4 ARHGAP17 ARHGAP40 ASB16 ATF4 ATF5 BCAN BHLHE40 BPHL C19orf53 CABLES1 CCDC60 CEBPG CHORDC1 CISH COCH COL11A1 COL11A2 COL12A1 COL2A1 COL6A6 CPSF6 CREB3L3 CYCS CYP3A5 DDIT3 DDIT4L DES DHODH DHX33 DRAM2 DUSP15 E4F1 EML6 ENPP5 FGFR1 FHL2 FKBP6 GAR1 GATB GATD3 GEMIN8 GGA1 GIMAP7 GLMP GPC5 GSTK1 GTF2F1 GZMM HAPSTR1 HIPK2 HSPG2 IGSF10 ITPR2 KCNC1 KCNJ2 LAP3 LPL LRRC38 LRRC8A LUZP2 LYSMD1 MAFK MAP3K15 MAST3 MDK MRI1 MTFMT MYH3 NDUFA13 NECAP2 NFYB NLRP7 NME1 NPM1 NSUN5 OBSCN OGDH PER1 PFKM PIGS PIK3R4 PKNOX2 PMM2 PPM1K PSTPIP2 PVALB PWP1 PYCR1 RAB12 RABL2B RBBP9 RBM4B RBP7 RFLNA RNF123 RPL18A RPS23 RXRA SHISA8 SLC25A10 SLC35E3 SLC38A2 SLC38A4 SLC4A11 SMAD1 SSUH2 STAG2 STAU2 SYNPO TACR3 TENT5C TIMM22 TMCO4 TMEM178B TMPRSS9 TNNI2 TNNT1 TNNT3 TRIM16 TSC2 TTN UNC93B1 VCL VGLL2 YWHAE YWHAQ ZNF239 ZNF33A ZNF501

Column: 10126_2025_10479_MOESM3_ESM.xlsx-60g_Liver-Unnamed_1
Genes (321): ABHD5 ACVR1 ADAMTS1 ADAMTS18 ADD3 AFMID AGPS AGXT2 AIFM2 AKAP19 ALAS1 ALKBH7 ANAPC10 ANGPTL2 ANKFN1 ANKRD13C ANKS6 ANXA5 APOH AQP11 ARHGAP12 ARHGAP21 ARHGAP40 ARNT2 ATF4 ATP2A2 ATP5MG ATP6V1E1 B3GNT2 BACH2 BAZ2B BCO1 C1orf116 C3 CACNB1 CALM3 CARD10 CARMIL3 CARTPT CCDC86 CCDC97 CCT3 CD22 CDA CDC50A CEP85L CHCHD4 CHST6 CIAPIN1 CITED2 CLCN5 CLPTM1L CLRN1 CLTC CNTN3 CNTNAP5 COA3 COL15A1 COL4A5 COQ4 CREB3L3 CSRNP3 CTSK CTSV DAB2 DBT DEF6 DHDH DISP1 DNAI7 DNAJA4 DNMBP DPP3 DRG2 DYNC2I1 EEF2 EFEMP1 EMILIN3 EML6 EPB41L1 ESM1 ETHE1 EZH1 EZR FABP2 FAM107A FAM110C FAM20C FBF1 FBRSL1 FBXL4 FBXO28 FBXO41 FETUB FGD4 FOXP2 GARNL3 GATA6 GATAD2A GATM GBP1 GFER GGACT GIMAP7 GJB2 GLIPR1 GLMP GNL3 GOT1 GPATCH8 GRIA3 GTF2F1 GUK1 HAAO HBE1 HEBP1 HEBP2 HIGD1A HLA-DOB HOGA1 HPCAL1 HSPA4 HYAL4 IFI27L2 IFT22 IGK IL17RC IL21R ITCH JAK3 KDM2B KDM6B KDM7A KIF26A KLF11 KLF2 KLHDC1 KLHL27 KMT2E KMT5B LACTB LCK LDHB LDLRAP1 LMBRD1 LMNA LMO7 LOX LRFN4 LRP5 LRRC20 LRRC9 MAFG MAN2B1 MAPRE3 MED10 MEF2D MEIS2 METTL14 MFAP4 MGST3 MPZL2 MR1 MRPS33 MTSS1 MUSTN1 MYCBP2 NANP NCOA3 NCOR1 NDE1 NDUFB2 NELFB NFATC2 NICN1 NLRP1 NOMO1 NOP58 NPTN NQO1 NR3C2 NRAP NRP2 NTHL1 NUDCD3 NUP93 OAF OGDH OGFOD1 OSBPL5 OSMR P4HA2 PBRM1 PDE1B PDE4B PDK3 PEBP1 PEX10 PFDN1 PGAP3 PGM2 PGP PHF20L1 PIK3R4 PIM2 PLLP PNISR PPARGC1B PPP1R37 PPP1R3C PPP2CB PPP6R2 PRICKLE1 PRPF19 PRSS23 PSMB4 PSMB7 PSMD12 PSMD2 PSMD7 PTAFR PTPRS RABEP1 RAC2 RALGAPA1 RAMP2 RAPGEF5 RHOB RIC8B RIPK3 RND3 RPAP3 S100A16 SCAPER SCD SCGN SEMA4A SERAC1 SERPINE2 SESN1 SH3PXD2A SHC2 SKIDA1 SLC11A2 SLC13A5 SLC1A5 SLC22A4 SLC26A6 SLC27A2 SLC2A1 SLC46A3 SLC6A13 SLC6A14 SLC6A17 SLIT1 SMAD4 SMIM24 SNRNP70 SOSTDC1 SPR SPRYD3 SREK1 SRRM1 SRSF11 SSH2 SSPN ST3GAL1 ST3GAL3 STAT4 STX2 SULT4A1 SYNGR1 TAF1A TAP2 TAPT1 TARBP2 TASOR TAX1BP1 TBX2 TCAF2 TDG TECPR2 TFCP2L1 TGM3 THOP1 TMBIM1 TMEM178B TMEM253 TMIGD2 TNFRSF25 TNPO2 TPT1 TRAK1 TRIM16 TRIQK TSLIG3B TSPAN5 TUFM U2AF1 UBE2N UGT2A2 UNC93B1 UNKL UPP1 USP44 VAMP5 VCL VHL WASL WDR1 WDR13 WIPI1 XPR1 ZC3H14 ZCCHC2 ZDHHC3 ZFC3H1 ZNF239 ZNFX1 ZP4 ZYG11A

Column: 10126_2025_10479_MOESM3_ESM.xlsx-60g_Muscle-Unnamed_1
Genes (911): AAAS AAMDC ABCA12 ABCF2-H2BK1 ABRACL ACAD10 ACADSB ACAP3 ACKR5 ACLY ACO2 ACOT13 ACTC1 ACTN1 ACTN3 ACY3 ADAM10 ADAMTS20 ADD3 ADGRL2 ADNP AFF3 AGFG2 AGGF1 AGO2 AGTPBP1 AIFM2 AK1 AKR7A3 ALAS2 ALDH6A1 ALDH9A1 ALDOA ANAPC16 ANGPTL1 ANK2 ANKZF1 ANO6 ANP32B ANXA4 ANXA5 AOX1 AP1S1 APBB1 APBB2 APC APEH APMAP APOOL ARHGAP18 ARHGAP19 ARHGAP39 ARHGAP40 ARHGAP45 ARHGEF11 ARID1A ARPC5 ARPP21 ASB10 ASB14 ASB2 ASB5 ASB6 ASNS ASPH ASPSCR1 ATF3 ATF4 ATL2 ATOSA ATP13A3 ATP2A1 ATP2B1 ATP6V1H ATXN7L1 AUTS2 B4GALNT3 B4GALT4 BACH1 BAG6 BAX BBIP1 BCAN BCAS3 BCL9 BCL9L BHLHE40 BICD2 BID BLOC1S1 BNIP3L BORCS7 BPGM BTBD18 BTF3 C19orf53 CAAP1 CABLES2 CACNA1B CACNA1S CACNB1 CACNG6 CALCOCO2 CALHM2 CALM3 CALR CALU CAND1 CAPG CAPN3 CAPN5 CAPZB CARD19 CARNS1 CASP9 CASQ1 CAV2 CBL CBR4 CCDC124 CCDC127 CCDC136 CCDC86 CCDC93 CCDC97 CCNA2 CCND2 CCNG1 CCNI CCNL2 CCT2 CD2BP2 CD34 CD99L2 CDC42 CDC42BPA CDH4 CDK1 CDK2 CDK5RAP2 CEBPA CENPE CEP85L CFAP210 CFL2 CHCHD3 CHD4 CHMP7 CHORDC1 CIC CIDEC CILP CIRBP CISH CKM CLDN5 CLPX CMTR1 CMYA5 CNN3 COA3 COL12A1 COL1A1 COL21A1 COL22A1 COL26A1 COL2A1 COPS3 COPS4 COPS7A COPS8 CORO1C CORO6 CPEB4 CPNE3 CPSF6 CRIP1 CRY2 CRYBG1 CSDE1 CSNK2A1 CST3 CTHRC1 CTSC CTSZ CUL3 CUTC CWF19L2 CYB5R3 CYC1 CYP27A1 CYP27B1 DCAF13 DCAF6 DDAH1 DDB1 DDIT3 DDR2 DENND11 DENND4C DES DGAT2 DHDH DHRS3 DHRS7C DHRSX DIRAS1 DLAT DLD DLST DMBX1 DNAH12 DNAJA2 DNAJC18 DNAJC28 DNAJC30 DNAJC7 DND1 DRG2 DUSP13B DUSP29 DYNC1I2 DYNC2I1 DYRK2 DZIP1 ECHDC1 ECI1 ECRG4 EEF1A1 EEF1D EEF1G EEF2 EEF2K EFEMP2 EGFR EHD1 EI24 EIF4A1 EIF4B EIF4EBP2 EIF4EBP3 EIF5AL1 ELL2 ELP1 EMSY ENO3 ENPP2 ENTREP1 EPC1 EPS15 ERVFRD-1 EXOC3 EYA4 EZH1 F10 F8 FAM107B FAM111A FAM117B FAM167A FAM177A1 FAM184B FAM89B FARP2 FAU FBP2 FBXL3 FBXO46 FBXO48 FBXO8 FEM1B FGFR1 FHL2 FIBCD1 FIBIN FKBP11 FKBP14 FKBP4 FLII FMO5 FMOD FMR1 FNBP1 FOCAD FOXJ2 FOXK2 FRAT2 FREM1 FRMD6 FSD1L FSD2 FSTL1 FTMT FYRD1 FZD9 G0S2 GADD45G GALNT5 GAMT GAPDH GAS1 GAS7 GATB GATD3 GCDH GCN1 GCSH GFER GFPT1 GGA1 GGA2 GHR GIGYF2 GIMAP7 GLCE GLI2 GLMP GLRX3 GLT8D1 GLUL GMPR GNAI3 GNAQ GNB4 GNG5 GNPDA1 GPATCH1 GPC1 GPD1 GPI GRAMD1A GRN GSAP GSTT2 GTF2F1 GTF2IRD1 GYG1 H2AX H2AZ2 HADH HBA1 HBE1 HBEGF HBS1L HDAC5 HDAC6 HDAC7 HDGFL2 HDHD2 HDHD5 HDLBP HEBP2 HECTD1 HELLS HERPUD2 HIF3A HIVEP1 HIVEP2 HLF HNRNPDL HNRNPUL1 HOGA1 HOXA10 HOXB3 HROB HS3ST1 HSDL2 HSPA8 HSPG2 IDH3G IER3 IFI27L2 IFT80 IFTAP IGF1 IGSF9B IKBIP IMMT IMPA2 IP6K2 IREB2 IRF8 IRS2 ISCU ISOC2 ITPR2 JAGN1 JPH2 JPT1 JUN KAZALD1 KBTBD12 KCNA7 KCNN2 KDELR2 KDM3B KDM4A KHSRP KIAA0408 KICS2 KIF11 KIF1A KIF5B KIFC1 KLHL31 KLHL41 LAMC3 LAMTOR1 LCK LDB3 LDHA LDLRAD3 LDLRAP1 LEO1 LGALS1 LHFPL1 LIMCH1 LIX1L LNX2 LOC102724560 LOXL1 LPL LRRC20 LRRC75B LTBP2 LUZP1 LUZP2 LZTR1 M6PR MAB21L2 MACROD1 MAFG MAP2K4 MAP4 MAPK8 MAPRE1 MAPRE3 MARCHF7 MARCKS MARK2 MARK4 MAST3 MATR3 MCAM MCFD2 MED10 MEF2B MEF2D MEGF6 MEMO1 METAP1 MFAP2 MFN1 MFSD2A MGAT2 MIB1 MICALL1 MIDN MIEF1 MKI67 MKNK1 MMP14 MORF4L1 MOXD1 MPV17L2 MR1 MRI1 MRPL36 MRPL41 MRPS28 MRTFA MSL1 MSL3 MSN MT-CO1 MT-CYB MTFR1L MTM1 MTMR3 MUC2 MXRA5 MXRA8 MYBPC2 MYBPH MYF6 MYH2 MYL1 MYLK MYO18A MYO18B MYOD1 MYOM1 MYOM2 MYOT MYOZ3 MZT2B NAA35 NAA80 NACA NAXD NDST2 NDUFA13 NDUFB2 NEB NEFL NETO2 NEURL2 NFATC3 NFYA NGFR NHLRC1 NIPBL NLRP7 NMRK2 NOCT NOL9 NOTCH1 NSRP1 NTHL1 NUDT5 NUFIP2 NUP98 OAZ1 OAZ2 OBI1 OBSL1 OGDH OGT OLFM3 OSBPL2 OTUD6A OXR1 PACS1 PACSIN3 PAFAH1B1 PAFAH1B2 PAIP2 PANK4 PAPSS1 PARK7 PBK PBRM1 PBX1 PCDH18 PCDHAC2 PCMTD2 PCNA PDCD4 PDCL3 PDE4DIP PDGFRA PDHB PDIA5 PDPK1 PDS5A PDXDC1 PDZD11 PEX5 PEX5L PFKFB2 PFKM PGAM2 PGAM4 PGGHG PGK1 PGM1 PGRMC2 PHF13 PHKA1 PHKB PHRF1 PIAS2 PIK3R1 PIK3R3 PIK3R4 PIP4K2B PIR PITRM1 PJA2 PKM PKNOX2 PLA2G4A PLCD1 PLEKHA1 PLEKHA6 PLEKHG4B PLIN2 PLPBP PLPP1 PLTP PLVAP PMEPA1 PMF1-BGLAP PNISR POMGNT2 PPA1 PPIL2 PPIL4 PPP1CB PPP1R27 PPP1R37 PPP4R1 PRC1 PRG4 PRIM2 PRKD3 PRKN PRMT9 PRR11 PRRT2 PRSS23 PSMB8 PSME3 PSME3IP1 PSTK PTGDS PTPN11 PTPN2 PTPN9 PTPRB PUM2 PVALB PYCR1 PYGM QRICH1 RAB11A RAB12 RAB13 RAB21 RAB3GAP1 RAB8A RABEP1 RACGAP1 RACK1 RANBP1 RASA3 RBBP9 RBFA RBFOX2 RBP7 RCE1 RCSD1 RELB REV1 RFX1 RGCC RHOQ RHOU RIMS2 RIN2 RIPOR1 RNASEH2A RND2 RNF115 RNF123 RNF217 RNGTT RPIA RPL10A RPL18A RPL23A RPL32 RPL3L RPL4 RPL8 RPL9 RPLP0 RPS10 RPS19BP1 RPS25 RPS26 RPS28 RPS9 RPSA2 RRAS RRM2 RSBN1 RTEL1 RTN4 RXRA RXRG RYR3 S100A11 S100A14 S100A16 SART1 SATL1 SCARF2 SCN8A SDC4 SDF2 SDHA SDHB SEC24C SEC24D SELENOM SELENON SEPTIN10 SEPTIN2 SEPTIN6 SEPTIN7 SERF2 SERHL2 SERP1 SERPINH1 SF3B2 SFSWAP SFXN4 SGCG SGK1 SGTA SH3BGR SH3TC2 SHANK2 SHARPIN SHFL SIDT2 SIK3 SIVA1 SIX1 SKP1 SLC14A1 SLC25A11 SLC25A12 SLC25A21 SLC25A23 SLC29A2 SLC2A12 SLC31A2 SLC35A1 SLC35B2 SLC35G1 SLC37A3 SLC38A2 SLC39A13 SLC39A7 SLC43A3 SLC44A1 SLC44A2 SLC6A2 SLIT1 SLITRK3 SLK SMTNL2 SMURF1 SMYD1 SNAI1 SNAI2 SND1 SNW1 SNX11 SNX18 SOBP SOCS2 SOCS3 SOD1 SPATA20 SPC25 SPEN SPIN1 SPTB SPTBN4 SREK1 SREK1IP1 SRF SRGAP2 SRPX2 SRSF7 SSBP3 SSR4 SSRP1 SSUH2 ST13 ST3GAL1 STAU1 STAU2 STK11 STMN1 SUGT1 SULT1C2 SULT1E1 SUMO3 SUPT5H SVIL SYNM SYNPO2 TACC2 TAF10 TAF7 TAMM41 TAP2 TAPT1 TASOR TAX1BP1 TAX1BP3 TBC1D4 TCERG1 TCP11L2 TDRD9 TECR TESK2 TEX2 TEX264 TGFB3 TGM1 THAP7 THBS2 THOC2 TIMP2 TLN1 TMCO4 TMEM106A TMEM167A TMEM237 TMEM41A TMEM53 TMEM63A TMOD4 TNC TNIP2 TNNC2 TNNI2 TNNT3 TNPO3 TOP3B TOPAZ1 TPD52 TPD52L2 TPI1 TPM1 TPP2 TPSB2 TPT1 TRABD2B TRAM1L1 TRAPPC2L TRIB2 TRIM24 TRIM5 TRIM63 TRIP12 TSC2 TSC22D3 TSPAN33 TSPAN7 TTN TUBA3C TUBA8 TUBB2B TXLNB TXN TXNDC16 TXNDC5 TYMS UBA6 UBAP1 UBAP2 UBE2D4 UBE2K UBXN6 UBXN8 UCKL1 UGDH UHRF1 UNC13A UNC93B1 UQCRC2 URI1 USP13 USP2 USP28 USP45 VAPA VASP VCP VDAC3 VIRMA VKORC1 VPS33B VPS35L VWC2L VWDE WDR1 WDR83 WIPI2 XAF1 YBX2 YBX3 YWHAG ZBTB14 ZBTB18 ZBTB20 ZC3H14 ZDHHC14 ZNF146 ZNF189 ZNF239 ZNF33A ZNF395 ZNF503 ZNF518A ZNF540 ZNF574 ZNF628 ZNF654 ZNF664 ZNF706 ZNF770 ZNFX1 ZRANB1 ZSCAN31

Column: 10126_2025_10479_MOESM3_ESM.xlsx-300g_Liver-Unnamed_1
Genes (1148): AARS1 ABCB1 ABCE1 ABCF1 ABHD11 ABI2 ABITRAM ABRAXAS1 ACAP1 ACAP2 ACOT7 ACSL1 ACSL3 ACSL4 ACTR6 ACVR1 ACVR1B ADCY2 ADD1 ADH5 ADISSP ADK ADRB2 ADSS1 AEN AFG3L2 AFMID AGPAT4 AGT AGXT2 AHNAK AHR AHSG AIF1L AIFM2 AIMP2 AK2 AKAP19 AKIP1 AKR1B1 ALAD ALDH18A1 ALDH1L2 ALDH3B2 ALDH6A1 ALG2 ALYREF AMBRA1 AMDHD1 AMPD3 ANAPC15 ANAPC4 ANAPC5 ANGPTL3 ANKS6 ANO6 ANXA11 ANXA4 AOC2 AOPEP AP1S3 AP2B1 AP3D1 APBA1 APCDD1L APLNR APOB ARCN1 ARFIP2 ARHGAP17 ARHGAP18 ARHGAP21 ARHGAP40 ARHGDIA ARHGEF12 ARHGEF15 ARHGEF26 ARL4D ARL6IP4 ARPC5 ART4 ASNS ASTN1 ASZ1 ATF5 ATF6 ATL2 ATL3 ATOSA ATP13A1 ATP1A1 ATP2A2 ATP6V0A4 ATP8B2 AURKC AXIN2 B3GALT2 B3GNT5 BACH1 BAG4 BAMBI BAP1 BAZ2B BBX BCL2L14 BCS1L BEND6 BEND7 BET1L BIK BLNK BLOC1S1 BLTP3A BPGM BPHL BRI3 BRIX1 BTAF1 BTF3L4 BTG1 BTG3 BYSL BZW1 C11orf68 C19orf53 C2CD2L CACTIN CALD1 CALM3 CALR CALU CAPN2 CARMIL3 CARS2 CASKIN2 CASP6 CASP8 CBX3 CCDC186 CCDC38 CCDC86 CCND1 CCNG1 CCT2 CCT3 CCT4 CCT7 CD207 CD22 CD4 CD59 CD81 CD84 CD9 CDC123 CDC14A CDC23 CDC42EP1 CDC42SE1 CDCA7 CDH17 CDH18 CDH4 CDK5RAP3 CDKN2C CEBPB CEP63 CEP85L CFL2 CHAD CHAF1A CHCHD10 CHCHD3 CHDH CHEK2 CHKA CLCN2 CLDN19 CLDN3 CLEC4E CLNS1A CLPTM1 CLPX CMSS1 CMTM7 CNP CNTN3 COA8 COG3 COL15A1 COL28A1 COL6A1 COL6A2 COL6A3 COMTD1 COPA COPB1 COPS2 COPS3 COPZ2 CPEB3 CPNE9 CPT1A CREB3L1 CREB3L2 CRTAP CRYM CST3 CSTF3 CTBP2 CTR9 CTSC CTSD CTSE CTSK CUTA CWC25 CXCR3 CYFIP1 CYP2S1 CYP46A1 DARS1 DBI DCAF12 DCAF17 DCN DDX18 DDX27 DDX39A DDX49 DDX51 DDX52 DDX55 DEDD2 DEK DENND2D DENND4A DENND4C DENR DEPTOR DGAT1 DHDDS DIMT1 DKC1 DKK4 DLST DNAJA1 DNAJA4 DNAJB11 DNAJC1 DNAJC13 DNAJC3 DNM3 DOCK7 DOHH DOP1B DPH5 DRAM2 DRG1 DRG2 DSC3 DTX1 DUSP11 DUSP7 DVL1 DYNC2I2 EBNA1BP2 ECD EDC4 EDNRB EFR3B EGFL7 EIF1 EIF1AX EIF2B1 EIF2B2 EIF2B3 EIF2B4 EIF2B5 EIF2S2 EIF3D EIF3E EIF3G EIF3K EIF3L EIF4A3 EIF4E EIF4E2 EIF5B ELAC2 ELK3 ELL2 EMD EMG1 EMILIN3 EML3 EML6 EMP2 ENO1 ENPP1 ENPP6 EPB41L3 EPC1 EPOR EPRS1 EPS15L1 EPS8L2 ERLEC1 ESR1 ESYT2 ETF1 ETNPPL EXOSC10 EXOSC4 EXOSC8 EZH1 FAAH FABP1 FABP2 FABP3 FABP7 FABP9 FADS2 FAHD1 FAIM2 FAM171A2 FAM20C FAM222B FAM234A FARS2 FARSA FARSB FAS FAXDC2 FBL FBLN2 FBP1 FBXL14 FBXL18 FBXL4 FBXO42 FCHO2 FDX2 FGB FGD4 FGD5 FGFR1 FKBP11 FKBP15 FKBP3 FLCN FLNC FMNL1 FMNL2 FMO5 FOXN3 FRAS1 FRK FRYL FST FSTL1 FTSJ3 FUCA1 FUOM FYN GABBR2 GAPDH GAR1 GARS1 GATA4 GBP1 GDPD5 GEMIN8 GFER GGACT GIMAP7 GJB2 GJE1 GLA GLMP GLT8D2 GLUD1 GLUL GNA12 GNG5 GNL2 GNL3 GNL3L GOLGA1 GOSR2 GOT2 GPATCH8 GPKOW GPR137B GPR155 GPR183 GPR21 GPR39 GPX5 GREB1L GRHPR GRWD1 GSE1 GSK3B GSN GSTA1 GSTT1 GSTT2 GTF2F1 GTF2H4 GTPBP6 GUCY2C GULP1 H2AX HABP4 HACD2 HARBI1 HAUS8 HBE1 HDAC5 HEG1 HELLS HGFAC HHIP HIC1 HIGD1A HIKESHI HIPK2 HKDC1 HM13 HMGB1 HNF4A HNRNPA0 HOGA1 HPGD HPS6 HRAS HSD17B3 HSP90AB1 HSPA5 HSPA9 HTRA2 HYAL2 HYOU1 IARS1 ID3 IDH1 IDUA IFI27L2 IFITM1 IFNAR1 IGF2R IGSF21 IHH IL17RC IL2RG IL4I1 IL6R IMP3 INO80C INSR INTS11 IP6K2 IQSEC1 ISG20L2 ITGB1 ITLN1 JAG1 JAGN1 JARID2 KANK4 KARS1 KBTBD11 KCNG4 KDM2B KDM6B KIAA0232 KIAA1217 KIF5A KLF2 KLF6 KLHL24 KMT2A KREMEN1 KRT14 KRT18 KRTAP10-8 KSR1 L3MBTL4 LAMA4 LAMB3 LAMC1 LAMP1 LAMP3 LARGE2 LARP1 LARP4B LARS1 LBH LCN2 LCP2 LDHB LECT2 LHFPL3 LIAS LIAT1 LIMD1 LIN37 LIPE LLPH LNPEP LOC102724159 LONP1 LRP1 LRRC59 LRRC73 LRRFIP1 LSM12 LSM7 LYAR LYL1 LYSMD3 LYZ MADD MAEA MAGOH MAK16 MAL2 MANBA MAOA MAP1A MAP1LC3B MAP1LC3B2 MAP2K6 MAP3K4 MAP3K5 MAP4K2 MAP4K3 MAPK1 MAPK12 MAPKAPK3 MAPRE3 MARCHF5 MARVELD3 MAT2A MATR3 MCAM MCC MCFD2 MCM6 MCM7 MCOLN1 MCRIP2 MEAF6 MED13L MED25 MED9 MEF2D METTL8 MFAP4 MGAT1 MGAT2 MGAT4A MGAT4B MGST3 MICAL3 MICALL2 MIEF1 MIX23 MKNK1 MMP15 MMP19 MMRN2 MOB1B MOCS1 MOGAT1 MPHOSPH10 MPV17L2 MR1 MRPS11 MRPS12 MRPS14 MRPS26 MRPS33 MS4A14 MSMB MT-ND5 MT-ND6 MTCL2 MTFMT MTHFD1L MTX2 MVB12A MXRA5 MYBL1 MYLK3 MYO1C MYO1E MYO1F MYO5B MYRIP NACA NACA2 NAF1 NANS NARS1 NASP NAT10 NBR1 NCBP2 NCEH1 NCKIPSD NCOA2 NCOA3 NCOA7 NDE1 NDUFA8 NDUFC2 NEDD1 NFKBIA NFYA NGB NHP2 NLK NLRP7 NOB1 NOC2L NOC3L NOL11 NOL6 NOM1 NOMO1 NONO NOP10 NOP58 NOTCH1 NOVA1 NOXO1 NPM1 NPM3 NR0B2 NR1H3 NR2F2 NRF1 NRP2 NT5C1A NTRK1 NUCB2 NUCLEOLIN NUDC NUDT5 NUP107 NUP133 OCLN ODF2 OGFRL1 OIT3 OLA1 OLFM4 OSMR OXCT1 PA2G4 PABPN1 PACSIN1 PAFAH1B2 PAK1IP1 PALS2 PANK4 PAOX PARG PARP14 PC PCDHGC5 PCLAF PCNA PCSK6 PCSK7 PCYT2 PDAP1 PDE6G PDE9A PDGFRL PDHA1 PDHX PDSS2 PDXK PDZD11 PEBP1 PELI2 PELP1 PEMT PES1 PEX3 PFN2 PGRMC2 PHAF1 PHF20L1 PHF5A PHGDH PHKA2 PHLDA1 PHLDB2 PHYHD1 PI15 PIK3IP1 PINX1 PIP4K2C PKIA PKM PKP1 PKP3 PKP4 PLAU PLCB1 PLCG2 PLEKHG3 PLEKHG7 PLK3 PLPP5 PLXNB1 PMFBP1 PNPLA2 POLD3 POLR1A POLR3G POSTN PPAN PPARG PPEF2 PPFIA1 PPIE PPP1R16A PPP1R1B PPP1R37 PPP6R2 PPT1 PRDX6 PRELP PRKAG2 PRMT3 PROX1 PRPF31 PRPF39 PRRC2B PRSS23 PSMC4 PSMD9 PSME3 PSMG4 PSPH PTBP1 PTGS1 PTN PTPN5 PTPRB PTPRG PTRHD1 QARS1 QSOX2 RAB11A RAB5A RABIF RAC3 RADIL RAE1 RALGAPB RAMP2 RAN RANBP1 RANBP10 RAPGEF1 RAPGEF5 RAPGEFL1 RARRES2 RASL12 RBIS RBM10 RBM28 RBM8A RBMXL1 RBP7 RBPJL RBPMS2 RCC1 RCC1L RD3 RDH12 RDM1 RDX REV3L RFC5 RHOF RHOU RIC8A RIOK1 RIOX2 RIPOR2 RMP64 RNASE1 RNASET2 RNF111 RNF122 RNF19A RNF24 RNF44 RPAP3 RPE RPF2 RPL13 RPL15 RPL17-C18orf32 RPL18 RPL18A RPL19 RPL23A RPL28 RPL32 RPL35 RPL36 RPLP0 RPLP1 RPP38 RPS10 RPS13 RPS19BP1 RPS23 RPS27 RPS3 RPS3A RRP15 RRP7A RRP8 RRS1 RSL1D1 RSL24D1 RSRP1 RTCA RTCB RUBCN S100A16 SAMM50 SAMSN1 SAP18 SARDH SARS1 SATL1 SAXO6 SCFD2 SCHIP1 SCIN SCN5A SCP2 SCUBE1 SCYL2 SDAD1 SDF2L1 SDF4 SEC61A1 SELENOK SEMA4A SEMA6D SEPTIN10 SEPTIN4 SERINC1 SERPINA10 SERPINC1 SERPINH1 SET SF3A3 SGMS2 SH2D1A SH3BP2 SH3PXD2A SH3TC2 SHANK3 SHBG SHISA5 SIPA1L2 SLBP SLC18A1 SLC1A4 SLC22A16 SLC22A23 SLC23A1 SLC25A10 SLC25A17 SLC25A21 SLC25A22 SLC25A34 SLC25A37 SLC25A45 SLC25A53 SLC27A1 SLC27A2 SLC2A6 SLC30A5 SLC30A7 SLC33A1 SLC35E3 SLC36A2 SLC37A1 SLC38A12 SLC38A3 SLC39A1 SLC43A3 SLC66A3 SLC6A1 SLC6A13 SLC6A15 SLC6A4 SLC7A1 SLC7A6 SLX9 SMARCC1 SMARCE1 SMIM12 SMN2 SMPD1 SMU1 SNAPC4 SNRNP27 SNRNP40 SNRPB2 SNRPD1 SNRPD3 SNRPE SNRPF SNRPN SNU13 SNX16 SNX27 SOAT1 SOX4 SOX5 SPEF2 SPHK1 SPNS1 SREK1 SRP14 SRPRA SRPX2 SRSF11 SRSF7 SRSF9 SSB SSBP1 SSR1 SSR3 SSRP1 ST3GAL3 ST6GALNAC5 STAB1 STAT1 STIM2 STIMATE STK38L STMN1 STON2 STOX1 STS STUB1 STX12 SUB1 SULF2 SUMO2 SURF2 SURF6 SYMPK SYNE1 SYTL4 TAB2 TACSTD2 TAF1A TAF5 TAOK3 TARS1 TASOR TATDN3 TBC1D20 TBL1XR1 TBX2 TCF3 TCHH TCP11L2 TDP2 TEK TES TEX2 TFRC TGFBR1 TGFBR3 TGM2 THAP2 THEM4 THG1L THOP1 TIMP2 TKT TLE4 TM4SF5 TMBIM1 TMC7 TMCC1 TMCC3 TMEM116 TMEM144 TMEM160 TMEM167A TMEM176B TMEM209 TMEM229B TMEM269 TMEM37 TMEM41A TMEM43 TMEM44 TMEM62 TMEM86A TMEM94 TMIGD2 TMOD2 TMPRSS2 TMT1A TMX2 TNFRSF10A TNFRSF25 TNFSF14 TP53 TP53I13 TP53RK TPM4 TPST1 TRA2B TRAF5 TRAM1 TRAM1L1 TRERF1 TRIM16 TRIM2 TRIM25 TRIM39 TRIO TRIQK TRMT2A TRMT44 TRMT6 TRNP1 TRUB1 TSC2 TSNAX TSR1 TTC27 TTC28 TTC31 TTF1 TTN TTYH2 TTYH3 TUBA3C TUBB2B TUFM TVP23B TWF2 TXNDC9 TYMS TYW1 UBA5 UBAC1 UBB UBE2A UBL3 UCK2 UFL1 UGP2 UGT1A6 UGT2A1 UGT2A2 UHRF1 ULK1 UNC13B UNC93B1 URGCP URM1 USP14 USP32 UTP14C UTP18 UTP3 UTP6 VAMP5 VAMP7 VARS1 VDAC3 VDR VPS13C VPS26B VRK1 VSIR VWA5A WAPL WARS1 WASL WBP1L WDR26 WDR3 WDR36 WDR37 WDR4 WDR81 XPOT XPR1 XRN2 YARS1 YIF1A YKT6 YWHAG ZBED2 ZBTB17 ZBTB46 ZC3H7B ZCCHC4 ZCCHC7 ZFAND6 ZFPM1 ZMIZ2 ZNF135 ZNF141 ZNF146 ZNF189 ZNF219 ZNF239 ZNF274 ZNF277 ZNF367 ZNF395 ZNF462 ZNF501 ZNF521 ZNF593 ZNF622 ZNF710 ZNF728 ZNF827 ZNF831 ZNFX1 ZNHIT6 ZP4 ZSCAN31

Column: 10126_2025_10479_MOESM3_ESM.xlsx-300g_Muscle-Unnamed_1
Genes (188): ACLY ADISSP AIFM2 AMBRA1 ANK1 ANK2 ANKRD29 ANXA1 APOA4 ARF5 ARX ASB2 ATP2B1 BDH1 BLOC1S1 BPHL C19orf53 C1QTNF1 C1R CALR CARM1 CBR4 CCDC127 CDK5RAP2 CLN5 CNNM1 CNPY2 COL10A1 COL15A1 COL21A1 COL22A1 COL28A1 COMTD1 COXFA4L2 CPM CSTB CTH CTNNA2 CTSC DDAH1 DHODH DHTKD1 DLG5 DLST DNAI3 DNAJC9 DOCK3 DST DYNC1I2 DYNC2I2 EIF2B2 EML6 ERI2 FAM78A FBXO31 FHL1 FHL2 FMO5 FPGS FRY GADD45B GAPDH GATD3 GLMP GLS2 GNL3 GOLGA6L10 GPAT3 GSTO2 GUCA1A HAPSTR1 HBA1 HBE1 HHATL HK1 HSPB7 HSPG2 HTRA1 ICAM2 IFITM1 IGFN1 INO80C ISCU ITGB8 ITIH6 ITLN1 ITPR2 KCNA1 KMT2E LCK LMAN1 LOX LRRC20 LUZP2 MAPK8IP1 MAPRE3 MARF1 MATN1 MBP MFAP4 MGST3 MIGA2 MIX23 MPZ MRPL15 MRPL20 MRPS11 MSS51 MXD1 MYH1 MYO10 MYPN NACA NLRP7 NPTX1 NUP107 OGDH PAPLN PDLIM3 PFKM PHKA1 PHKB PHRF1 PIK3R4 PIR PLCD1 PLEKHG4 PLEKHO1 POLR2E PPP1CB PPP2R3A PPT1 PRG4 PSD PTCD3 PTPN6 PYGM RAI14 RFC1 RNF123 RPL18A SATL1 SCN4B SCX SDC4 SEMA3F SERHL2 SERP1 SH3BGRL SHISA2 SLC25A23 SLC35A3 SLC35G1 SLC4A3 SMYD5 SNAI2 SORBS2 SPAG8 SPEG SREK1 SSUH2 ST3GAL2 STIM2 STMN2 SVIL SYTL2 TACC2 TAF1A TBK1 TCAP TGM2 THBS4 TMEM116 TMEM167A TMEM176B TNC TPPP3 TRAM1L1 TRERF1 TRIP12 TUBA3C UBP1 UQCRC2 VCP VDAC3 VPS26A ZNF883 ZNFX1
